Paper: PMC4181945
Source: Rummagene, which extracts columns of genes from supplementary tables. Genes are given as human symbols even where the study used another organism, and not in the table's order.

Column: BMRI2014-594287.nxml--JIS
Caption: were subsequently classified by their GO molecular function through the open access PANTHER database (**Table 4**)  GO molecular functions of TGFβ related genes differentiating muscular transcriptomes from concave and convex sides of the curve in JIS: juvenile idiopathic scoliosis and AIS: adolescent idiopathic scoliosis. P value result of nonparametric U Mann-Whitney test. FC: fold changePTOX4GDF15ITGB40.01LTBP30.03PTHRSMURF1MAGI2TGFBR2
Genes (7): EGLN1, UCHL5, NR3C1, FBXL12, FKBP1A, BMP2K, KRT15

Column: BMRI2014-594287.nxml--Unnamed_5
Genes (7): LTBP3, MAGI2, SMURF1, TGFBR2, GDF15, ITGB4, TOX4
